Paper: PMC11407469
Gene lists read by software from the paper's tables and supplementary files (Rummagene). Names were converted to human gene symbols, whatever the organism studied; row order is not kept.

Column: RN-78-239.nxml-Tabla_II-Gen; RN-78-239.nxml-Table_II-Gene
Genes (15): TTN FLNC MYOT DMD BIN1 GAA LMNA RYR1 PYGM SYNE2 TWNK SMCHD1 ANO5 DMPK COL6A2
